Paper: PMC10749358
Source: Rummagene, which extracts columns of genes from supplementary tables. Genes are given as human symbols even where the study used another organism, and not in the table's order.

Column: fimmu-14-1283331.nxml--Gene
Caption: (NM_001384268.1). Primers were designed using the Primer3Plus Program (48). Primer sequences are listed in **Table 1**  qPCR primer sequencesC3IPO8RPLP0MERTKITGAVSERPINA3VCAM1S100A10BDNFGPC4TSP1IL-6IL-8GBP2NFATC3NFATC4GRM5
Genes (15): BDNF, C3, GBP2, GPC4, GRM5, IL6, IPO8, ITGAV, MERTK, NFATC3, NFATC4, RPLP0, S100A10, SERPINA3, VCAM1
